Paper: PMC10818167
Source: Rummagene, which extracts columns of genes from supplementary tables. Genes are given as human symbols even where the study used another organism, and not in the table's order.

Column: bib_supplementary_tables_bbae005.xlsx-Table_S5-Table_S5_Predicted_PPIs_between_human_host_and_different_herpesvirus_subtypes
Genes (955): A2M A2ML1 AARS2 ABHD12 ACBD3 ACLY ACOT2 ACOT8 ACOT9 ACP1 ACP7 ACSL1 ACSL3 ACSL4 ACTG2 ACTN1 ADAR ADSL AGPS AIMP1 AIP AK1 AKAP12 AKR1B10 AKT1S1 ALOX12B ANK3 ANKRD13A ANKRD44 ANKRD52 ANKZF1 ANO10 ANXA1 ANXA5 ANXA8L1 AP1M1 AP2B1 APOA1 APOB ARHGAP1 ARHGAP10 ARHGEF10L ARL1 ARL6IP4 ASAP1 ASPH ASS1 ATAD3A ATAD3B ATF2 ATL2 ATP13A1 ATP13A3 ATP1A1 ATP1B1 ATP2A2 ATP2C1 ATP5F1A ATP5MC3 ATP5PB ATP5PF ATP6V1H ATRX ATXN10 AXL B3GAT3 B4GALNT1 BAG2 BAG3 BAG5 BAG6 BAX BAZ1A BAZ1B BBX BCAP31 BEND5 BOLA2 BRD2 BZW2 C1R C3 C8orf33 CALCOCO2 CALML5 CAMSAP2 CANX CAPZA1 CAV1 CAVIN1 CAVIN3 CBX3 CCDC14 CCDC172 CCDC25 CCDC33 CCDC47 CCDC86 CCDC9 CCNDBP1 CCT3 CCT4 CCT5 CCT6A CCT6B CCT7 CCT8 CD46 CDC25C CDC50A CDH2 CDIPT CDK1 CDK2 CDK9 CDKN2A CDR2 CENPU CEP170 CEP57L1 CFB CFDP1 CGAS CHCHD3 CHCHD4 CHLSN CHPF CHPF2 CHPT1 CIP2A CKM CLPB CLPX CLUH CMPK1 CNNM3 CNOT1 CNOT12 CNOT3 CNOT7 CNP CNPY2 COASY COL14A1 COL6A1 COMT COPA COX5A COX5B COXFA4 CPSF1 CPVL CRABP2 CREBBP CRIM1 CRKL CRYBG3 CS CSE1L CSNK2A2 CSNK2B CSRP2 CST1 CST4 CTBP1 CTNNBL1 CTNND1 CTSA CTSB CTSC CTSK CUL1 CUL4A CUL4B CYCS DAP3 DARS1 DBT DCAF10 DCHS1 DDX17 DDX21 DDX27 DDX28 DDX39A DDX39B DDX5 DDX6 DDX60 DHCR7 DHX29 DHX9 DKC1 DKK3 DLG1 DNAJA1 DNAJA3 DNAJB1 DNAJB11 DNAJB14 DNAJC13 DNAJC16 DNAJC7 DNAJC9 DNMT1 DPP7 DSC3 DYNC2H1 DYNLL1 ECI2 EEF1A1 EFEMP2 EFHD2 EGFL7 EGFR EIF2A EIF3C EIF3M EIF4B EIF4H EIF5A ELAVL2 ELMO2 EMC2 EMD ENOX2 ENPP1 EP300 EPCAM EPRS1 ERCC6 ERGIC1 ETFB EXOC5 FABP3 FAHD1 FAHD2A FAM114A2 FAM168B FARP1 FAS FASN FASTKD4 FAT1 FAU FBL FBLN5 FBXO11 FBXO2 FCGRT FECH FGB FHL2 FIP1L1 FKBP10 FKBP3 FKBP5 FKBP9 FN1 FN3KRP FNDC3A FNTB FTH1 FTO GAPDH GAS6 GATAD2A GCAT GDI2 GFM1 GFPT1 GFUS GGT7 GK GKAP1 GLB1 GMDS GMPS GNL3 GNPTAB GOLGA2 GOLM2 GOLPH3 GOPC GOSR1 GPATCH11 GPRASP1 GPRASP2 GPX8 GRN GRPEL1 GSTA4 GTF2F1 GTF2I GTF3C4 GTPBP1 GULP1 H1-10 H1-3 H2AC11 H2AC14 H2AC18 H2AC7 H2AJ H2AZ2 H2BC12 H2BC17 H2BC3 H4C1 HADHB HAL HAUS6 HAX1 HBB HBD HBG1 HBG2 HDAC1 HDAC2 HDAC3 HDGF HDLBP HEATR3 HELZ2 HERC5 HIF1A HINT1 HIRA HK2 HLA-A HLA-C HLTF HM13 HMGA1 HMGA2 HMGB1 HMGB2 HMGCS1 HNRNPA0 HNRNPA2B1 HNRNPA3 HNRNPAB HNRNPC HNRNPCL1 HNRNPH3 HNRNPK HNRNPR HNRNPUL1 HOMER3 HSDL2 HSP90AA1 HSPA1A HSPA1B HSPA1L HSPA4 HSPA5 HSPA6 HSPA8 HSPA9 HSPD1 HUWE1 IARS1 IDE IDH3A IDH3B IDH3G IDI1 IFI16 IFIH1 IFIT5 IGF2BP3 IGF2R IKBIP IKBKG IKZF3 IL10RA IL17RA IL6ST ILF3 IMMT IMPDH2 INF2 INTS14 IPO11 IQGAP2 IRF3 IRF7 ITCH ITGB1 ITIH3 ITM2B ITM2C ITPR3 JAK1 JAKMIP2 JPH2 JUND KANK2 KHDRBS1 KIF26B KLHL30 KLHL9 KLK6 KNG1 KNL1 KNOP1 KPNA1 KPNA2 KPNA3 KPNA6 LACTB LARP7 LCN2 LCP1 LDHB LGALS3BP LIG3 LMNB1 LMNB2 LMO7 LOX LOXL2 LRP10 LRPPRC LRRC15 LRRC8A LRRFIP1 LSM3 LSS LTBP4 MACROH2A1 MAGED1 MANF MAP2 MAP4 MAP7D1 MAPK1 MAPK7 MARCKS MARCO MARS1 MASP1 MAT2A MAT2B MBOAT7 MCAT MCCC2 MDC1 MDM2 MED23 MED25 MED7 MGAT2 MICA MID2 MIPOL1 MKI67 MKLN1 MMP14 MNDA MOV10 MRPL13 MRPS15 MRPS18A MRPS22 MRPS24 MRPS26 MRPS34 MSH2 MTCH2 MTHFD1L MTPN MTREX MTUS2 MXRA7 MYBBP1A MYH2 MYOF NAA50 NANS NAP1L1 NAP1L4 NCAPD2 NCAPH NCCRP1 NCK1 NDUFA5 NDUFS2 NECTIN1 NECTIN2 NEFH NELFB NELFCD NEURL4 NFKB1 NFKBIA NHERF1 NHSL3 NISCH NME1 NMNAT1 NOC3L NOL9 NOLC1 NONO NOP2 NOP53 NOTCH2 NR3C1 NSA2 NSRP1 NSUN2 NT5DC1 NT5E NUCB1 NUCB2 NUP107 NUP214 NUP93 NUP98 NUSAP1 OBI1 OCRL OGDH OGT OSGEP OSTF1 P4HB PABPC1 PABPC4 PANK4 PARP1 PAWR PCBP2 PCCA PCCB PCF11 PCMT1 PCNA PDCD5 PDCL3 PDGFRA PDHA1 PDIA3 PDIA4 PDS5A PDXDC1 PEX14 PFDN1 PFDN2 PFDN4 PFDN5 PFDN6 PFKL PFKP PGD PGRMC1 PGRMC2 PHB2 PHF14 PIKFYVE PITRM1 PJA2 PKM PLSCR1 PLXNB2 PM20D2 PMPCB PNPLA6 POFUT1 POLB POLDIP3 POLR1D POLR2A POLR2B POLR2C POLR2E POLR2H POLR2I POLR2K POLR2L POLR2M PPFIA1 PPIA PPIE PPL PPM1A PPM1B PPOX PPP1CA PPP1R10 PPP2R1A PPP2R2A PPP2R3A PPP4R2 PPP6R1 PPP6R3 PPT1 PRDM14 PRDX4 PRDX6 PRKACA PRKACB PRMT1 PRPF3 PRPF39 PRPF8 PRRC2C PSMA3 PSMA5 PSMA6 PSMB3 PSMB5 PSMC1 PSMC2 PSMC3 PSMC4 PSMD1 PSMD10 PSMD11 PSMD13 PSMD14 PSMD3 PSMD4 PSMD7 PSME2 PSME3 PSME3IP1 PSMF1 PTCD3 PTDSS2 PTK7 PTMA PTPN11 PUM3 PUS7 PXN PYCARD PYHIN1 PYM1 QPCTL QSOX1 RAB11FIP1 RAB15 RAB18 RAB21 RAB32 RAB34 RAB35 RAB5C RAB8B RABEPK RABGAP1 RAD50 RAE1 RALA RALGAPA1 RALY RANGAP1 RARS1 RB1 RBBP4 RBM22 RBM25 RBM27 RBM39 RBM5 RBMS1 RBP1 RBPJ RBPMS RCBTB1 RCC2 RCN1 RCN2 RECQL RFC3 RFTN1 RHOT1 RHOT2 RIMBP3 RIPK1 RMND5A RNF130 RNF149 RNMT RNPEP ROBO1 RPA1 RPA3 RPAP2 RPAP3 RPF2 RPL11 RPL12 RPL13 RPL13A RPL17 RPL19 RPL21 RPL22 RPL23A RPL24 RPL26L1 RPL27 RPL27A RPL3 RPL31 RPL32 RPL34 RPL35 RPL35A RPL36A RPL37A RPL39 RPL5 RPL7 RPL7A RPL8 RPL9 RPLP0 RPRD2 RPS11 RPS12 RPS14 RPS15A RPS16 RPS17 RPS18 RPS19 RPS2 RPS23 RPS25 RPS27 RPS27L RPS3A RPS4X RPS5 RPS6 RPS6KA3 RPS7 RPS8 RPS9 RPUSD2 RRAS2 RSL1D1 RTCA RTF1 RTN4 RUVBL1 RUVBL2 RWDD1 S100A13 S100A6 S100A7 SAMD9 SARNP SART3 SCFD1 SCP2 SCYL1 SDF2 SDF2L1 SDF4 SDHB SEC16A SEC22B SEC61B SEC63 SELENBP1 SENP1 SEPTIN9 SERBP1 SERPINA1 SERPINB1 SERPINB13 SERPINB2 SERPINB5 SERPINB7 SERPINE2 SERTAD1 SET SF3A3 SF3B2 SF3B4 SFPQ SH3GL2 SH3KBP1 SHROOM3 SIAH1 SIPA1 SLC20A2 SLC25A5 SLC25A6 SLC26A3 SLC3A2 SLF2 SLIT3 SLMAP SLTM SLU7 SMURF2 SND1 SNRNP200 SNRPA SNRPB2 SNX27 SNX4 SP100 SPACDR SPARC SPATS2L SPRYD7 SPTLC1 SQOR SREK1IP1 SRFBP1 SRP14 SRPRA SRPRB SRRM2 SRRT SSB SSBP1 SSRP1 ST7 STAT2 STAT3 STC2 STEEP1 STIM1 STK10 STOML2 STX18 SUGT1 SUMO1 SUMO2 SURF4 SUZ12 SYK SYNCRIP TAF7 TAX1BP1 TBC1D10B TBCE TCEA1 TCP1 TCP11L1 TEX10 TFCP2 TFRC TGFBR1 THADA THOC1 THRAP3 THTPA TIMM13 TIMM44 TIMM8A TM9SF1 TM9SF2 TM9SF3 TM9SF4 TMED1 TMED10 TMEM115 TMEM165 TMEM205 TMEM59 TNFRSF1A TNPO2 TOM1L2 TOMM40 TOP2A TOR4A TPM1 TPM2 TPP1 TRAF1 TRAF2 TRAF4 TRAF5 TRAF6 TRAM1 TRIM21 TRIM23 TRIM26 TRIM27 TRIM5 TRIM65 TRMT1L TSR1 TTC13 TTC27 TUBA1A TUBA1B TUBA1C TUBB TUBGCP6 TWF2 TWNK TXNDC11 TXNDC17 TYMP UBA6 UBC UBE2E1 UBE2I UBE2L3 UBN1 UBN2 UBR2 UBR5 UGGT2 UROD USHBP1 USP15 USP24 USP7 USP9X VAMP7 VAT1 VCP VKORC1 VMA22 VPS33A VPS52 VPS53 VWA8 VWF WAPL WDR18 WDR26 WDR33 WWP1 WWP2 XIAP XPC XRCC5 XRCC6 YME1L1 YWHAB YWHAE YWHAQ YWHAZ ZC2HC1A ZC3H8 ZCCHC10 ZCCHC17 ZG16B ZMYND11 ZNF326 ZNF830 ZNF880 ZZEF1

Column: bib_supplementary_tables_bbae005.xlsx-Table_S8-Table_S8_Predicted_PPIs_between_human_host_and_different_herpesvirus_subtypes_under_the_control_of_1_false_positive_rate
Genes (1568): A2M A2ML1 AACS AARS2 ABCC1 ABHD12 ABHD14A ACAA1 ACAD11 ACADSB ACBD3 ACLY ACOT2 ACOT8 ACOT9 ACOX1 ACP1 ACP7 ACSL1 ACSL3 ACSL4 ACSS2 ACTG2 ACTN1 ACTN4 ADA ADAM9 ADAR ADH1B ADSL AGPS AHCYL1 AIFM1 AIMP1 AIMP2 AIP AK1 AK2 AKAP12 AKAP8 AKAP8L AKR1B10 AKT1S1 ALDH18A1 ALG5 ALOX12B ALYREF AMPD2 ANAPC5 ANK3 ANKRD13A ANKRD28 ANKRD44 ANKRD52 ANKZF1 ANO10 ANO6 ANXA1 ANXA5 ANXA7 ANXA8L1 AP1AR AP1M1 AP2A2 AP2B1 APMAP APOA1 APOB APOL2 APRT ARFGEF3 ARHGAP1 ARHGAP29 ARHGDIA ARHGEF10L ARHGEF40 ARHGEF6 ARHGEF7 ARL1 ARL6IP4 ARMC6 ARPC2 ASAP1 ASPH ASS1 ATAD3A ATAD3B ATF2 ATL2 ATP11C ATP13A1 ATP13A3 ATP1A1 ATP1B1 ATP2A2 ATP2B4 ATP2C1 ATP5F1A ATP5F1C ATP5MK ATP5PB ATP5PF ATP6V0A1 ATP6V1H ATP9A ATRX AXL AZGP1 B2M B3GAT3 B4GALNT1 B4GALT5 BAG2 BAG3 BAG5 BAG6 BAK1 BAX BAZ1A BAZ1B BBX BCAP31 BCKDHA BCL2 BEND5 BLOC1S3 BLVRB BOLA2 BOP1 BPNT2 BRD2 BTF3 BTF3L4 BTRC BUB1 BZW1 BZW2 C19orf25 C1QBP C1QC C1R C1orf94 C3 C4B C8orf33 C9 CA1 CAB39 CAD CALCOCO2 CALML3 CALML5 CAMK2D CAPZA1 CAPZB CARM1 CASP8 CAV1 CAVIN1 CAVIN3 CBR1 CBX3 CCAR2 CCDC172 CCDC25 CCDC33 CCDC47 CCDC86 CCDC9 CCNDBP1 CCT2 CCT3 CCT4 CCT5 CCT6A CCT6B CCT7 CCT8 CD248 CD44 CD46 CD58 CD5L CD82 CD99 CDC16 CDC23 CDC25C CDC27 CDC50A CDCP1 CDH2 CDIPT CDK1 CDK2 CDK3 CDK4 CDK5RAP3 CDK6 CDK8 CDK9 CDKAL1 CDKN2A CDR2 CENPU CEP170 CEP57L1 CEPT1 CFB CFDP1 CGAS CHCHD3 CHCHD4 CHD4 CHLSN CHP1 CHPF CHPF2 CHPT1 CHRM2 CIAO1 CILP2 CIP2A CKM CLCN7 CLEC11A CLEC3B CLPB CLPTM1L CLPX CLUH CMC4 CMPK1 CNN1 CNN2 CNNM2 CNNM3 CNOT1 CNOT12 CNOT3 CNOT7 CNP CNPY2 COASY COL14A1 COL6A1 COMT COPA COPB1 COPE COPG2 COPS3 COTL1 COX15 COX5A COX5B COX7A2 COXFA4 CPD CPOX CPSF1 CPSF3 CPT1A CPVL CRABP2 CREBBP CRIM1 CRIP2 CRKL CRYBG3 CS CSE1L CSK CSNK2A1 CSNK2A2 CSNK2A3 CSNK2B CSRP2 CST1 CST4 CST6 CTBP2 CTNNA1 CTNNBL1 CTNND1 CTSA CTSB CTSC CTSK CUL1 CUL4A CUL4B CWC15 CYCS CYRIB CZIB DAP3 DARS1 DBT DCAF10 DCD DCHS1 DCPH1 DDB1 DDOST DDX17 DDX21 DDX27 DDX28 DDX39A DDX39B DDX5 DDX6 DDX60 DENND4C DGKE DHCR7 DHX29 DHX9 DIABLO DKC1 DLAT DLG1 DNAJA1 DNAJA3 DNAJB1 DNAJB11 DNAJB14 DNAJB2 DNAJB4 DNAJB6 DNAJC13 DNAJC16 DNAJC7 DNAJC9 DNMT1 DOCK6 DOHH DPM1 DPP7 DPY19L1 DPYSL3 DSC2 DSC3 DUT DVL2 DYNC2H1 DYNLL1 ECHDC1 ECI2 EDEM3 EED EEF1A1 EEF1A2 EEF1B2 EFEMP1 EFEMP2 EFHD2 EFR3A EGFL7 EGFR EGLN1 EGLN2 EHD2 EIF1B EIF2A EIF2S1 EIF2S3 EIF3B EIF3C EIF3K EIF3M EIF4A1 EIF4A2 EIF4B EIF4G1 EIF4H EIF5A ELAVL2 ELAVL3 ELK1 ELMO2 ELOC ELOVL1 EMC2 EMC9 EMD ENOX2 ENPP1 EPB41L5 EPCAM EPN1 EPRS1 ERBB2 ERC1 ERCC2 ERCC6 ERGIC1 ERH ERLEC1 ERLIN1 ERLIN2 ERP44 ESS2 ETFB ETNPPL EVA1B EVPL EXOC5 EXOC7 EXOSC6 F2R FABP3 FAHD1 FAHD2A FAM114A2 FAM168B FAM25C FARP1 FARSA FAS FASN FASTKD4 FAT1 FAU FBL FBLN5 FBXO11 FBXO2 FBXO46 FBXO6 FCGRT FCHSD1 FECH FEN1 FGB FGG FHL2 FIBP FILIP1L FIP1L1 FKBP10 FKBP14 FKBP1A FKBP3 FKBP5 FKBP7 FKBP9 FLNC FN1 FN3KRP FNDC3A FNTB FOXK1 FTH1 FTO FTSJ1 FTSJ3 FUCA1 FYN GALNT2 GANAB GAPDH GAS6 GATAD2A GCA GCAT GDI2 GET4 GFM1 GFPT1 GFUS GGT7 GID8 GJA1 GK GKAP1 GLA GLB1 GLG1 GLIPR1 GLOD4 GLRX3 GLT8D1 GMDS GMEB1 GMPR2 GMPS GNAS GNL3 GNPDA2 GNPTAB GOLGA2 GOLM2 GOLPH3 GOPC GOSR1 GPAA1 GPATCH11 GPC4 GPD2 GPRASP1 GPX8 GRB2 GRN GRPEL1 GRSF1 GSK3A GSPT1 GSTA4 GTF2F1 GTF2I GTF3C2 GTF3C4 GTF3C5 GTPBP1 GULP1 H1-10 H1-3 H2AC11 H2AC18 H2AC25 H2AC6 H2AC7 H2AJ H2AZ2 H2BC12 H2BC17 H2BC18 H2BC3 H4C1 HADHB HAL HAUS6 HAX1 HBB HBD HBG1 HBG2 HCCS HDAC1 HDAC2 HDAC3 HDAC9 HDGF HDLBP HEATR3 HECTD3 HELZ HELZ2 HERC5 HIF1A HINT1 HINT2 HIRA HK2 HLA-A HLA-C HLA-E HLTF HM13 HMGA1 HMGA2 HMGB1 HMGB2 HMGCL HMGCR HMGCS1 HNRNPA0 HNRNPA1 HNRNPA2B1 HNRNPA3 HNRNPAB HNRNPC HNRNPCL1 HNRNPD HNRNPH2 HNRNPH3 HNRNPK HNRNPM HNRNPR HNRNPU HNRNPUL1 HNRNPUL2 HOMER3 HP HP1BP3 HPS6 HSDL2 HSP90AA1 HSP90AB1 HSPA13 HSPA1A HSPA1B HSPA1L HSPA4 HSPA5 HSPA6 HSPA8 HSPA9 HSPD1 HUWE1 IARS1 ICMT IDE IDH3A IDH3B IDH3G IDI1 IFI16 IFIH1 IFIT5 IFITM3 IFNGR1 IFRD1 IGF2BP2 IGF2BP3 IGF2R IKBIP IKBKB IKBKG IL10RA IL17RA IL6ST ILF3 IMMT IMPDH2 INF2 INTS14 INTS4 IPO11 IPO4 IPO5 IQGAP2 IRAK1 IRF3 IRF7 IRGQ ITCH ITFG1 ITGB1 ITIH3 ITM2B ITM2C ITPR2 ITPR3 ITPRID2 ITPRIP JAK1 JCAD JPH2 JUND KANK2 KASH5 KCTD5 KDSR KHDRBS1 KIF26B KIRREL1 KLHL12 KLHL22 KLHL30 KLHL9 KLK10 KLK9 KNG1 KNL1 KNOP1 KPNA1 KPNA2 KPNA6 KPNB1 L3MBTL3 LACTB LAMA5 LAMTOR1 LAPTM4A LARP7 LCN2 LCP1 LETM1 LGALS1 LGALS3BP LGALS8 LIFR LIG3 LLGL1 LMBRD2 LMNB1 LMNB2 LMO7 LOX LOXL2 LPAR1 LPGAT1 LRIG2 LRP10 LRPPRC LRRC15 LRRC8A LRWD1 LSM1 LSM3 LSS LTBP4 LTN1 LXN LYN LZTS2 MAB21L4 MACROH2A1 MAEA MAGED1 MANF MAP1A MAP2 MAP2K3 MAP4 MAP7D1 MAPK1 MAPK7 MARCKS MARCKSL1 MARCO MARS1 MASP1 MAT2A MAT2B MBOAT7 MCAT MCCC1 MCCC2 MCM2 MCM3 MCMBP MDC1 MDFI MED23 MGAT5 MIB1 MICA MICALL1 MID2 MIF MIPOL1 MKI67 MKLN1 MMP14 MMRN2 MMUT MNDA MOGS MOV10 MPP7 MPZL1 MRAS MRC2 MRPL13 MRPL24 MRPL32 MRPL34 MRPL38 MRPL41 MRPS15 MRPS18A MRPS18B MRPS22 MRPS24 MRPS25 MRPS26 MRPS34 MRPS6 MRTFA MSH2 MSH3 MT-CO2 MTCH2 MTCL1 MTHFD1L MTPN MTREX MTX2 MXRA7 MYBBP1A MYDGF MYH1 MYH2 MYH3 MYH4 MYH9 MYOF NAA50 NAGK NAGLU NANS NAP1L1 NAP1L4 NAPA NAPB NAPRT NARS1 NAT10 NCAPD2 NCAPH NCCRP1 NCK1 NCOR2 NCR3LG1 NDE1 NDRG3 NDUFA5 NDUFAF2 NDUFS2 NDUFS3 NECAP2 NECTIN1 NECTIN2 NEFH NELFB NELFCD NEU2 NEURL4 NEXN NFKB1 NFKB2 NFKBIA NHERF1 NHSL1 NHSL3 NIPSNAP1 NISCH NKRF NME1 NME2 NMNAT1 NOC3L NOLC1 NONO NOP2 NOP53 NOTCH2 NPC2 NQO2 NR3C1 NRP1 NSA2 NSRP1 NSUN2 NT5C3A NT5DC1 NT5DC2 NT5E NUCB1 NUCB2 NUCLEOLIN NUDCD1 NUDT21 NUP107 NUP214 NUP35 NUP43 NUP93 NUP98 NUSAP1 NVL OCIAD1 OCRL OGDH OSBPL5 OSGEP OSMR OSTF1 OXA1L OXCT1 OXR1 P3H1 P3H2 P3H4 P4HA1 P4HB PABPC1 PABPC4 PAICS PAK2 PAM PANK4 PARP1 PARP14 PARP9 PAWR PAX5 PBXIP1 PCBP1 PCBP2 PCCA PCCB PCDHGB5 PCDHGC5 PCF11 PCMT1 PCNA PDCD5 PDCL3 PDGFRA PDGFRB PDHA1 PDHX PDIA3 PDIA4 PDS5A PDXDC1 PEX14 PFAS PFDN1 PFDN2 PFDN4 PFDN5 PFDN6 PFKL PFKM PFKP PFN2 PGD PGLS PGLYRP2 PGM2 PGRMC1 PGRMC2 PHB1 PHB2 PHF14 PHPT1 PI4KA PIGT PIK3C3 PIK3R1 PIM2 PIP4P1 PIP4P2 PITRM1 PJA2 PKM PKP3 PLBD1 PLD1 PLD3 PLOD1 PLOD2 PLPBP PLSCR1 PLXNB2 PM20D2 PML PMPCB PNMA1 PNPLA6 POF1B POFUT1 POLB POLD1 POLDIP3 POLE POLR2A POLR2B POLR2C POLR2G POLR2H POLR2I POLR2J POLR2L POLR2M POM121 POM121C PPFIA1 PPIA PPIE PPIF PPIL3 PPL PPM1A PPM1B PPM1F PPOX PPP1CA PPP2R1A PPP2R2A PPP2R3A PPP4R2 PPP5C PPP6R1 PPP6R3 PPT1 PRAF2 PRDM14 PRDX3 PRDX4 PRDX6 PREB PRKACA PRKACB PRKCA PRKCSH PRKD2 PRMT1 PRMT3 PROCR PRPF3 PRPF39 PRPF8 PRPS2 PRRC2C PRSS22 PSAT1 PSD3 PSMA1 PSMA2 PSMA3 PSMA4 PSMA5 PSMA6 PSMB2 PSMB4 PSMB5 PSMC1 PSMC2 PSMC3 PSMC4 PSMC5 PSMC6 PSMD1 PSMD10 PSMD11 PSMD13 PSMD14 PSMD3 PSMD4 PSMD6 PSMD7 PSMD8 PSME2 PSME3 PSME3IP1 PSME4 PSMF1 PSMG1 PTBP1 PTCD1 PTCD3 PTDSS1 PTDSS2 PTK7 PTMA PTPN1 PTPN11 PTPN9 PUM3 PUS7 PXN PYCARD PYHIN1 PYM1 QARS1 QPCTL QSOX1 RAB11FIP1 RAB15 RAB18 RAB1A RAB21 RAB32 RAB34 RAB35 RAB3GAP1 RAB5C RAB5IF RAB6A RAB7A RAB8B RABEPK RABGAP1 RAD50 RAE1 RALA RALGAPA1 RALY RAN RANBP10 RANGAP1 RARS1 RBCK1 RBM12 RBM22 RBM25 RBM27 RBM39 RBM5 RBM6 RBMS1 RBP1 RBPJ RBPMS RCBTB1 RCC2 RCN1 RCN2 RECQL RFC3 RFTN1 RHOT1 RHOT2 RICTOR RIGI RIMBP3 RIPK1 RMDN3 RMND5A RNASEL RNF13 RNF130 RNF149 RNF181 RNF31 RNF41 RNH1 RNMT RNPC3 RNPEP RPA1 RPA2 RPA3 RPAP2 RPAP3 RPF2 RPL10L RPL11 RPL12 RPL13 RPL13A RPL17 RPL18A RPL19 RPL21 RPL22 RPL23 RPL23A RPL24 RPL26L1 RPL27 RPL27A RPL3 RPL31 RPL32 RPL34 RPL35 RPL35A RPL36 RPL36A RPL37A RPL39 RPL4 RPL5 RPL7 RPL7A RPL8 RPL9 RPLP0 RPN1 RPP40 RPRD2 RPS11 RPS12 RPS13 RPS14 RPS15A RPS16 RPS17 RPS18 RPS19 RPS2 RPS23 RPS24 RPS25 RPS27 RPS27A RPS27L RPS3 RPS3A RPS4X RPS5 RPS6 RPS6KA2 RPS6KA3 RPS7 RPS8 RPS9 RPUSD2 RRAGC RRAS2 RRM1 RRP12 RSL1D1 RSRC2 RSU1 RTCA RTF1 RTN4 RUVBL1 RUVBL2 RWDD1 S100A10 S100A11 S100A13 S100A16 S100A2 S100A6 S100A7 S100A7A SAAL1 SACK1H SAMD9 SAMM50 SARAF SARNP SART3 SCFD1 SCO2 SCOC SCP2 SCRN1 SCYL1 SDC1 SDCBP SDF2 SDF2L1 SDF4 SDHB SDR9C7 SEC11A SEC16A SEC22B SEC61A1 SEC61B SEC62 SEC63 SELENBP1 SEMA7A SENP1 SEPTIN9 SERBP1 SERINC1 SERPINA1 SERPINA3 SERPINB1 SERPINB13 SERPINB2 SERPINB5 SERPINB7 SERPINC1 SERPINE2 SERTAD1 SET SEZ6L2 SF3A3 SF3B1 SF3B2 SF3B4 SFN SFPQ SFRP1 SFXN3 SGPL1 SH3BGRL SH3GLB2 SH3KBP1 SIAH1 SIGMAR1 SIKE1 SIPA1 SIRT3 SLAIN2 SLC12A2 SLC12A4 SLC12A9 SLC20A2 SLC25A1 SLC25A22 SLC25A24 SLC25A3 SLC25A5 SLC25A6 SLC26A3 SLC27A4 SLC30A7 SLC30A9 SLC35E1 SLC38A10 SLC3A2 SLC7A5 SLF2 SLMAP SLTM SLU7 SLX4 SMARCA4 SMC4 SMS SMURF2 SND1 SNRNP200 SNRNP40 SNRPA SNRPA1 SNRPB2 SNRPD2 SNRPE SNX27 SNX3 SNX4 SORT1 SP1 SP100 SPACDR SPARC SPATS2 SPATS2L SPC24 SPNS1 SPTBN2 SPTLC1 SPTLC2 SQOR SREK1IP1 SRFBP1 SRI SRP14 SRPRA SRPRB SRR SRRM2 SRRT SRSF1 SSB SSBP1 SSRP1 ST3GAL1 ST7 STAT2 STAT3 STAU2 STC2 STEEP1 STIM1 STK10 STOM STOML2 STRAP STUB1 STX18 STXBP3 SUGT1 SUMF2 SUMO1 SUMO2 SUN2 SUPT16H SURF4 SUZ12 SYK SYNCRIP TAB1 TAF7 TAOK3 TAPBP TAX1BP1 TBC1D10B TBC1D23 TBC1D8B TBCE TBK1 TBL1X TBL2 TCAF1 TCEA1 TCP1 TCP11L1 TENT4B TES TF TFRC TGFB1I1 TGFBI TGFBR1 TGFBR2 THADA THOC1 THOC5 THRAP3 THTPA THUMPD1 TIMM13 TIMM44 TIMM50 TIMM8A TJP2 TKT TM9SF1 TM9SF2 TM9SF3 TM9SF4 TMCO4 TMED1 TMED10 TMEM106B TMEM115 TMEM131 TMEM165 TMEM200B TMEM205 TMEM237 TMEM263 TMEM59 TMPO TNFAIP1 TNFRSF1A TNFSF10 TNPO1 TNPO2 TOM1L2 TOMM40 TOP2A TOR1AIP2 TOR1B TOR4A TP53 TPM1 TPM2 TPP1 TRAF1 TRAF2 TRAF4 TRAF5 TRAF6 TRAFD1 TRAM1 TRIM21 TRIM23 TRIM25 TRIM26 TRIM27 TRIM28 TRIM41 TRIM5 TRIM65 TRMT1L TRMT61A TRPV2 TRUB2 TSFM TSPYL1 TSR1 TTC13 TTC27 TTC38 TTC7B TTI2 TUBA1A TUBA1B TUBA1C TUBB TUBGCP6 TWF2 TWNK TXNDC11 TXNDC12 TXNDC17 TXNDC5 TYMP U2AF1 UAP1L1 UBA6 UBC UBE2E1 UBE2I UBE2L3 UBE2L6 UBE2M UBE2N UBE2S UBE2V1 UBE3C UBFD1 UBN1 UBN2 UBR2 UBR5 UBXN1 UCHL1 UCHL5 UFM1 UGGT2 UMPS UPF1 URI1 UROD USHBP1 USP15 USP24 USP7 USP9X VAMP7 VAT1 VCP VIM VKORC1 VKORC1L1 VMA21 VMA22 VPS13C VPS33A VPS45 VPS50 VPS52 VPS53 VWA8 VWF WAPL WDR18 WDR20 WDR26 WDR33 WDR6 WNT5A WWOX WWP1 WWP2 XIAP XPC XPO1 XPOT XRCC5 XRCC6 YEATS2 YES1 YME1L1 YPEL5 YTHDF1 YWHAB YWHAE YWHAG YWHAQ YWHAZ ZAP70 ZC2HC1A ZC3H8 ZC4H2 ZCCHC10 ZCCHC17 ZDHHC17 ZER1 ZFPL1 ZG16B ZMYND11 ZNF281 ZNF326 ZNF622 ZNF830 ZSWIM8 ZZEF1
